Gene lists read by software from the paper's tables and supplementary files (Rummagene). Names were converted to human gene symbols, whatever the organism studied; row order is not kept.

Genes (10): ADAMTS4, CXCL6, CXCL8, GAPDH, HIF1A, HMOX1, HSPA6, IL6, PTGS2, SELE
Column: ajas-18-0749.nxml--Target_gene
Caption: were used to retrieve gene sequence information. The primers for amplification of the genes (**Table 1**)  Primer information used in this studyIL6IL8CXCL6ADAMTS4HSPA6SELEHO-1Hsp72HIF1ACOX-2GAPDH

Genes (6): ADAMTS4, CXCL6, CXCL8, HSPA6, IL6, SELE
Column: ajas-18-0749.nxml--Gene_symbol_Full_name
Caption: were used to retrieve gene sequence information. The primers for amplification of the genes (**Table 1**)  Primer information used in this studyIL6IL8CXCL6ADAMTS4HSPA6SELEHO-1Hsp72HIF1ACOX-2GAPDH

Paper: PMC7888507
